Gene lists read by software from the paper's tables and supplementary files (Rummagene). Names were converted to human gene symbols, whatever the organism studied; row order is not kept.

Genes (17): CCL18, CCL22, CD36, CD86, FGL2, FN1, HLA-DQA1, HLA-DRB1, HLA-DRB4, HNMT, MRC1, MS4A6A, MSR1, OAS2, PTX3, SELENOP, TNFSF10
Column: v1.xml-Table_1-Unnamed_1

Paper: PMC3418140
